Gene lists read by software from the paper's tables and supplementary files (Rummagene). Names were converted to human gene symbols, whatever the organism studied; row order is not kept.

Genes (10): ACADL, CPT1A, DGAT1, DGAT2, FAS, MTTP, NR1H2, PLIN1, PLIN2, PLIN3
Column: biomedicines-13-00370.nxml-Table_1-Gene

Paper: PMC11853215
